Paper: PMC12646664
Gene lists read by software from the paper's tables and supplementary files (Rummagene). Names were converted to human gene symbols, whatever the organism studied; row order is not kept.

Column: jci-135-190851-s188.xlsx-SMaRT_R-List_of_SMaRT_reactive_48_genes
Genes (48): PARP11 SFT2D2 IL15 PSMB9 STOM VAMP5 STAT3 CD40 AIM2 PPA1 IFIT3 KIAA0040 TRAFD1 IFIT5 IRF1 ISG15 PML SP110 PSMB10 UBE2L6 TNFSF10 CXCL9 OAS2 PSME1 TRIM21 LIMK2 IFIT2 KARS1 TYMP ZC3HAV1 PSME2 IL15RA MX1 TAP1 APOL3 OAS1 CXCL10 USP18 RSAD2 ISG20 APOL1 SCO2 IFI35 RTP4 APOL6 STAT1 XAF1 OAS3

Column: jci-135-190851-s188.xlsx-SMaRT_T1-List_of_SMaRT_tolerant_cluster_1_137_genes
Genes (127): RPL13 NFYB RPS16 TTC31 SCAF4 PCBP2 TUG1 RPL3 RPS15A POGLUT1 GIN1 RPL15 CREBL2 ZNF529 RPL24 TCEA1 PPRC1 ZNF23 RPS21 KCTD3 TEX30 STK38 GPR183 KLHDC2 ENOSF1 SMIM7 RGS10 NFX1 TMT1A EZH1 CSE1L IPO5 FBXO9 LONP2 MAP3K8 EEF2 DDX17 XBP1 NPEPPS CLK2 PARP2 RNF5 MGAT4A SLC9A8 RPL17 CEP63 RPL14 SPG7 KMT2A ZNF274 SYNE1 SLC46A3 DFFB CPEB3 RPL6 SGPL1 FAM193A BRD1 CRK DTWD1 ZBTB5 RPS6KA2 HMBOX1 TFPI DIS3 NXF1 CCDC88A RBM4 FCF1 SLC38A7 RBBP8 AKAP17A SENP6 DCUN1D4 PGRMC2 PBLD KMO HNRNPA1 CDK12 GGA2 NARS2 HNRNPH3 PCNT RLIG1 TRIM38 ANKHD1-EIF4EBP3 SMG7 ZDHHC6 RPL22 RAB33B RPL23 ZNF551 FNBP1 HNMT SLC25A6 TRIM44 CLEC4A CAMK1D CERK NOL8 TMEM70 CD302 DIDO1 GNE KDM4B RPL9 PIBF1 RPL35A TSC2 CYLD NACA NBPF12 GAB2 RAPGEF6 ZNF112 RPL10 EEF1B2 MDC1 MLXIP USE1 ZSCAN26 ZNF266 TULP3 EIF3L CRTAP JAK1 FRY

Column: jci-135-190851-s188.xlsx-SMaRT_T2-List_of_SMaRT_tolerant_cluster_2_153_genes
Genes (136): INPP5A ZBED1 CLK2 CLCN6 CCL18 CCL13 IL17RB ELL3 ZNF589 RPL14 ARL4C CAMK1D NDUFAF7 IFFO1 DVL2 SPG7 MID1 ZNF141 EIF3L OSBPL3 UBL3 FAM193A SLC25A6 RAPGEF6 DFFB CD209 DACT1 CCDC93 CTTNBP2NL RPL9 SETD4 LONP2 MS4A6A PBLD TLR5 RPS16 SENP6 PCSK5 ZNF573 TMT1A SCARB1 STK38 ZNF133 FRMD4A ANXA4 SDR39U1 RPL22 KLHDC2 SENP3 SNX1 MAST3 RPL24 TRIM44 SUGP2 ANKHD1-EIF4EBP3 UGP2 RALGDS TTC31 SLC26A6 MFNG GOSR2 IQCK AMY1A MKKS RPS15A PPFIBP2 ZNF23 ITPR2 SLC9A8 SMIM7 SLCO4C1 MDC1 RNF216 ATP8A1 CIZ1 MLXIP L3MBTL1 BLTP3B RPL17 RPL10 NXF1 NACA APPL2 MR1 ARHGAP26 MAOA USE1 CPVL GAB2 RPL15 ENTR1 NARS2 EEF2 ITSN1 NPEPPS ZNF248 DIS3 UAP1L1 GLB1L SPATA7 FADS1 EZH1 RAMP1 BRD1 DIDO1 CDC25B TCN2 ZNF331 CLEC10A PLIN2 HEXA CDK12 HNRNPA1 POGLUT1 RPL6 AKAP17A PAN2 CHN2 TRAF5 ZNF266 CHKA ENOX2 NOL8 TAF6L F13A1 WDR19 NDUFB8 SYT17 GOLGA1 GNPDA1 HMBOX1 DNASE1L3 RPS21 FZD2 PLXNA1 RACK1

Column: jci-135-190851-s189.xlsx-Figure_1B_Healthy_nicolAMs-Healthy_niColAMs_22_genes_related_Figure_1B
Genes (22): SMIM7 ENOSF1 STK38 MKKS SPG7 APPL2 SLC26A6 HNMT SLC25A6 NDUFB8 ELL3 GNE ZBED1 SCARB1 PGRMC2 SYT17 TMT1A CHKA UGP2 PBLD PPFIBP2 MAOA

Column: jci-135-190851-s189.xlsx-Figure_1B_IBD_icolams-IBD_iColAMs_26_genes_related_Figure_1B
Genes (26): STOM AIM2 IFIT2 IFIT3 STAT3 IL15RA APOL1 IL15 PSMB9 CXCL9 IRF1 CXCL10 OAS3 XAF1 PML TYMP CD40 IFIT5 APOL3 TAP1 APOL6 UBE2L6 STAT1 OAS2 SP110 VAMP5

Column: jci-135-190851-s189.xlsx-Figure_1B_IBD_nicolams-IBD_niColAMs_27_genes_related_Figure_1B
Genes (27): HMBOX1 RALGDS RPS6KA2 TFPI CDC25B FRY FRMD4A JAK1 RAMP1 OSBPL3 FADS1 CLEC4A SENP6 CRTAP CCDC88A SYNE1 MR1 MAP3K8 ENOX2 TULP3 PLXNA1 ARL4C RAB33B WDR19 CLCN6 CYLD CD302

Column: jci-135-190851-s192.xlsx-Figure_1I-iCoLAM_genes
Genes (53): UBE2L6 FRY PML IL15RA FRMD4A APOL3 CD40 OAS3 IFIT2 CD302 RPS6KA2 ARL4C HMBOX1 CXCL10 MR1 SP110 IRF1 STOM CLEC4A ENOX2 PLXNA1 APOL6 IL15 FADS1 OSBPL3 JAK1 VAMP5 RAMP1 TFPI WDR19 IFIT3 OAS2 SYNE1 AIM2 CXCL9 MAP3K8 RALGDS CLCN6 STAT1 TAP1 TULP3 CRTAP CYLD TYMP APOL1 PSMB9 SENP6 STAT3 IFIT5 RAB33B XAF1 CDC25B CCDC88A
